Paper: PMC5645471
Gene lists read by software from the paper's tables and supplementary files (Rummagene). Names were converted to human gene symbols, whatever the organism studied; row order is not kept.

Column: 41598_2017_Article_13542.nxml--Protein_name
Caption: C/C and T/T. The results of the counts between the groups were 259 ± **1**  Differential expression proteins (DEP) between the C/C genotypes and the T/T genotypeSERPINA3—AHSGTTRSERPINA1CPAZGP1HPSERPINF2C1SF2PON1APCSGCTFAPOA4
Genes (11): AZGP1, AHSG, XPNPEP1, C1S, SERPINA1, MRS2, PON1, APOA4, SERPINA3, SERPINF2, THRB

Column: 41598_2017_Article_13542.nxml--Gene_name
Genes (15): PON1, AZGP1, APOA4, SERPINA1, TF, SERPINF2, F2, CP, GC, HP, SERPINA3, APCS, AHSG, TTR, C1S
